Paper: PMC7970877
Gene lists read by software from the paper's tables and supplementary files (Rummagene). Names were converted to human gene symbols, whatever the organism studied; row order is not kept.

Column: 41598_2021_Article_84884.nxml--Gene_ID
Caption: histological diagnosis of stage III or IV endometriosis as per the criteria defined by ARSM5**2**  Characteristics and clinical data of patients with and without endometriosisC1C2C3C4C5Mean(SD)
Genes (30): ABL1 ACTB B2M CASC3 CDKN1A CDKN1B EIF2B1 ELF1 GADD45A GAPDH GUSB HMBS HPRT1 IPO8 MRPL19 PES1 PGK1 POLR2A POP4 PPIA PSMC4 PUM1 RPL30 RPL37A RPLP0 RPS17 TBP TFRC UBC YWHAZ
